Paper: PMC11123541
Source: Rummagene, which extracts columns of genes from supplementary tables. Genes are given as human symbols even where the study used another organism, and not in the table's order.

Column: KONI_A_2355684_SM7691.xlsx-luad_mydata_markers_top20_clust-Unnamed_6
Genes (170): GPR65, IL7R, GZMB, TNFRSF4, TMEM123, NKG7, CCL4, LMNA, CRTAM, XCL2, CD74, CXCR6, TYROBP, MAL, CCR8, KLRC2, TIGIT, KLRC4, GZMA, MT1E, HLA-DQA1, COTL1, CD320, SOCS3, CD8B, ZNF683, FOS, S100A11, TUBB4B, HLA-DQB1, JAML, SAT1, ZFP36, RCAN3, ICOS, TBX21, FLT3LG, NR3C1, STAM, IL6ST, PLEK, RPS4Y1, GPR183, CCR6, LEF1, UBE2S, CLIC3, AQP3, ANXA1, GNLY, NELL2, VIM, CORO1B, FAAH2, HSPA1B, KLRG1, LDHB, HLA-DRB1, FCGR3A, CCL3L1, PRSS23, ADGRG1, NEU1, CCR7, NCR3, PTGDS, DNAJA1, TUBA4A, TNFSF9, SESN3, S1PR5, DUSP2, CARD16, PABPC1, KLRD1, IKZF2, BATF, SNX9, MT2A, SYTL2, RPS8, EGR1, CMC1, CRIP2, GZMH, DNAJB1, TSHZ2, LDLRAD4, HLA-DRA, PMAIP1, ZEB2, RGS1, CD7, ZBTB16, SPON2, KLRF1, FOSB, SELL, HOPX, HLA-DRB5, FCRL6, TMIGD2, DUSP4, MYBL1, GZMK, GZMM, ITGB1, CST7, RNASET2, PASK, SLC7A5, CCL5, CTSC, SLC4A10, CRIP1, CD8A, PLP2, CTLA4, NOSIP, SH2D1B, GK, ABCB1, LAIR2, CCL4L2, TBC1D4, XCL1, JUN, IL2RA, CDKN1A, FGFBP2, DUSP1, CEBPD, HLA-DPA1, JUNB, ERN1, CX3CR1, ENC1, TNFRSF18, EFHD2, RPLP0, METRNL, DPP4, KLRK1, BAG3, SLC2A3, PDCD1, HLA-DPB1, LIMS1, TIMP1, S100A4, CTSW, NR4A1, IFNGR1, FCER1G, TCF7, KLRB1, HPGD, HSPA1A, FTH1, CXCR4, PRF1, TPT1, GADD45B, LTB, PPP1R15A, FOXP3, AOAH, LGALS1, CCL3, NR4A2

Column: KONI_A_2355684_SM0387.docx-2-Unnamed_0
Genes (20): PLEK, PRSS23, ADGRG1, GZMB, CX3CR1, FGR, ZEB2, FCGR3A, TBX21, S1PR5, KLRD1, FCRL6, CCL5, FGFBP2, PRF1, GZMH, NKG7, GZMA, KLRG1, GNLY
